Gene lists read by software from the paper's tables and supplementary files (Rummagene). Names were converted to human gene symbols, whatever the organism studied; row order is not kept.

Genes (26): ADRB2, ADRB3, CCKAR, CNR1, CXCL8, DRD2, GHRL, HRH1, HTR1A, IFNG, IGF1, IGFBP3, IL10, IL1A, IL1B, IL1R1, IL6, IRS1, LEPR, MC1R, MC4R, OPRM1, PPARG, TLR4, TNF, TNFRSF1B
Column: 13539_2012_64_MOESM1_ESM.doc-0-GENE
Caption: impact on cancer anorexia pathophysiology. These genes code for appetite regulation through inflammation (TNF, IL-**1**)  (DOC 233 kb)

Paper: PMC3424193
